Paper: PMC10894970
Gene lists read by software from the paper's tables and supplementary files (Rummagene). Names were converted to human gene symbols, whatever the organism studied; row order is not kept.

Column: fgene-15-1314535.nxml-TABLE_2-Gene
Genes (8): SLC26A4, CDH23, MYO15A, COL11A1, ADGRV1, NLRP3, GJB2, GDF6

Column: DataSheet1.docx-1-Protein
Genes (6): NLRP3, CDH23, COL11A1, ADGRV1, SLC26A4, GDF6
